Paper: PMC12222854 (part 2 of 8)
Source: Rummagene, which extracts columns of genes from supplementary tables. Genes are given as human symbols even where the study used another organism, and not in the table's order.

Column: 41598_2025_7579_MOESM5_ESM.xlsx-Neural-DDX11L1
Genes (1881): A1BG A3GALT2 ABCA1 ABCC12 ABCC9 ABCF1 ABT1 ACAD10 ACAP1 ACER1 ACKR3 ACKR5 ACOT7 ACOT8 ACOX2 ACSF2 ACSF3 ACTG2 ACTL10 ACTL9 ACY3 ADAM18 ADAMTS13 ADAMTS6 ADAMTS9 ADCK1 ADCY3 ADCYAP1 ADGRE2 ADIG ADO ADORA1 ADPRHL1 ADRA1A AGAP2 AGBL1 AGER AGT AGXT AHCY AIPL1 AJUBA AKT2 ALDH3A1 ALG10 ALG10B ALG3 ALG8 ALKBH3 ALLC ALOX15B ALPG ALX1 ALX4 AMER3 AMT ANAPC10 ANAPC15 ANGPTL8 ANK2 ANKRD42 ANKRD49 ANKRD7 ANO4 ANPEP ANTXR1 ANXA6 ANXA9 AOC1 AOC3 AOX1 AP3B1 APBB1IP APEX2 APLNR APOA1 APOB APOBEC2 APOBEC3A APOBEC3B APOBEC3C APOC1 APOC3 APOL2 APOL3 APOL4 APOL6 AQP1 AQP6 AQP7 ARAP1 ARCN1 ARFIP1 ARFIP2 ARHGAP22 ARHGAP24 ARHGAP27 ARHGAP31 ARHGEF10L ARHGEF25 ARL11 ARL5C ARMC12 ARMC3 ARMC9 ARMCX2 ARMCX3 ARMCX5-GPRASP2 ARMCX6 ARPP21 ARSJ ART3 ARX ASB2 ASB3 ASCL5 ASGR1 ASGR2 ASIC2 ASTN1 ATG2A ATG4C ATL1 ATP2A1 ATP2B4 ATP5F1B ATP5MC2 ATP6V1B1 AURKC AVPR1A AVPR2 AXDND1 B3GALT5 BANP BARHL1 BBS2 BCKDHA BCL6 BECN1 BEND4 BEND7 BEST1 BHLHE22 BHMT BIRC3 BLOC1S4 BLZF1 BMERB1 BOD1L2 BPI BPIFB1 BPIFB3 BRD4 BRINP2 BRWD3 BSND BST2 BSX BTBD8 BTF3 BTN2A1 C10orf105 C10orf88 C10orf95 C11orf58 C11orf86 C11orf87 C12orf57 C13orf46 C16orf46 C16orf82 C16orf90 C17orf114 C17orf75 C18orf32 C18orf63 C19orf84 C1QA C1QL2 C1QL3 C1QTNF4 C1QTNF6 C1R C1RL C1orf146 C1orf210 C1orf87 C20orf141 C22orf15 C3 C4A C4B C5AR2 C5orf34 CA14 CA3 CA9 CABP5 CACNA1S CACNA2D4 CACNG2 CACNG8 CALCA CALCB CALD1 CALHM1 CALML4 CALML5 CAMKMT CAPN12 CAPN2 CAPN9 CAPS2 CARD14 CARHSP1 CARS1 CARTPT CASKIN2 CASP8 CATIP CAV1 CAV3 CBS CBX5 CCDC126 CCDC152 CCDC167 CCDC174 CCDC175 CCDC181 CCDC184 CCDC188 CCDC194 CCDC197 CCDC200 CCDC30 CCDC60 CCDC69 CCDC81 CCER1 CCK CCKBR CCL26 CCL3 CCNB1 CCNT1 CCR7 CCSER2 CCT3 CCT8 CD177 CD19 CD300A CD33 CD34 CD5 CD59 CD68 CD70 CD72 CD74 CD79A CD79B CD81 CDC42EP5 CDH16 CDH18 CDH23 CDH6 CDHR2 CDKAL1 CDKN1A CDO1 CDRT15 CDX2 CEACAM1 CEACAM18 CEACAM4 CEL CELF3 CENPE CENPVL3 CEP15 CEP295NL CEP70 CES1 CETP CFAP157 CFAP206 CFAP300 CFAP43 CFAP57 CFAP69 CFAP70 CFAP95 CFB CFP CFTR CGB3 CGB5 CGB8 CH25H CHAC2 CHCHD1 CHCHD5 CHEK1 CHM CHRNA9 CHRNB1 CHRNE CHST8 CIB3 CIITA CILP CIMIP1 CIMIP2B CKLF CKLF-CMTM1 CLCNKA CLEC14A CLEC17A CLEC20A CLEC3B CLEC4G CLP1 CLVS1 CLXN CMSS1 CMTM5 CMYA5 CNDP1 CNPY1 CNRIP1 CNTN2 CNTNAP5 COG3 COG4 COG7 COL11A1 COL13A1 COL1A2 COL21A1 COL22A1 COL25A1 COL26A1 COLGALT2 COPS8 CORO2B CORT COX14 COX17 COXFA4L2 CPED1 CPNE6 CRCP CREB3L3 CRHR2 CROCC CRX CRYBB1 CSAG1 CSDC2 CSF1 CSF2 CSF3 CSF3R CST2 CST9 CSTF2 CSTF3 CT45A3 CT45A5 CT45A9 CT55 CTAGE1 CTAGE15 CTAGE4 CTAGE6 CTAGE8 CTAGE9 CTRC CTSW CUL5 CWC25 CWC27 CWF19L1 CXCR3 CXXC4 CYB561 CYP11A1 CYP27C1 CYP2D6 CYP2D7 CYP4F11 CYP7B1 CYTH4 CYTL1 DAB2IP DACH1 DACT3 DAD1 DAO DARS2 DBN1 DBX1 DCAF13 DCAKD DCC DCHS1 DCLK1 DCLRE1C DCP1A DCST1 DCST2 DDC DDI1 DDO DDX11 DDX53 DEPP1 DGKZ DGLUCY DHFR2 DHPS DHRS3 DHX15 DHX29 DHX38 DIAPH2 DIRAS2 DLD DMD DMRT2 DMRT3 DMRTA1 DNAH1 DNAH17 DNAH9 DNAI2 DNAJA4 DNAJB8 DNAJC14 DNAJC2 DNASE2 DNHD1 DOK4 DPAGT1 DPM3 DPPA5 DPY30 DRC11 DRC11L DRC7 DRGX DSE DTNA DTX3 DUSP11 DUSP29 DYNC2H1 DYNLT5 ECHDC1 ECM1 ECSCR EDN1 EDN3 EDNRB EEF1AKMT2 EEF1AKMT4 EFCAB12 EFHC2 EFHD1 EFNB1 EGFL8 EHD3 EHF EID1 EID2 EIF2B1 EIF2S3B EIF3H ELF3 ELF5 EMC3 EMP1 EN1 ENDOG ENDOU ENO4 ENTREP1 EPC1 EPHA1 EPHA10 EPHA3 ERBB2 ERCC6L ERICH4 ERICH6B ERLEC1 ERLN ERVH48-1 ESCO1 ETAA1 ETNPPL ETV3L EVX1 EXOSC5 EXTL1 F13A1 F2 FAM111B FAM120C FAM133A FAM13A FAM167B FAM174B FAM237A FAM25A FAM32A FAM3D FAM53C FAM9B FANCD2 FAXDC2 FCER1G FCF1 FCGBP FCGRT FCMR FCN2 FDPS FER1L5 FFAR4 FGD2 FGD3 FGF10 FGF14 FGF17 FGFR4 FHL1 FKBP6 FLI1 FLRT2 FLT3LG FMO1 FMO4 FOLR3 FOXC2 FOXD4L3 FOXL1 FOXN1 FOXO4 FOXS1 FREM2 FRMD4A FRMPD2 FSAF1 FSTL5 FTCD FUCA2 FUT2 FYB2 FYTTD1 GAB4 GABBR1 GABRA2 GABRA3 GABRA5 GABRP GADL1 GAGE12C GAGE12D GAGE12F GAGE12H GAGE12I GAGE13 GAL3ST1 GAL3ST4 GALK2 GANC GAP43 GAS2L2 GAS7 GASK1A GATA1 GATA4 GATB GBP2 GCNT7 GDAP1L1 GDF15 GDF2 GDF5 GDPD2 GEM GEMIN2 GEMIN7 GET1 GFM2 GFRA4 GGT6 GGTLC2 GIMAP8 GIPR GJB1 GJB4 GJD3 GLA GLI1 GLIPR1L2 GLIS2 GLRA1 GLRA3 GLT8D2 GLTPD2 GLUD2 GLYATL1 GMCL2 GMFG GMPR2 GNA15 GNAT1 GNG11 GNG14 GNG8 GNPAT GOLGA6B GORAB GOT1 GP5 GP6 GP9 GPC6 GPHA2 GPN2 GPR158 GPR17 GPR35 GPR37L1 GPR42 GPR50 GPR62 GPR68 GRAP GRAPL GRB7 GRIA1 GRIA4 GRID2 GRIK1 GRIP2 GRK7 GRM4 GRM5 GRP GSDMA GSPT2 GSTA4 GSTT4 GTF2E1 GTF2H2 GTF2H2C GTF2H3 GTF2H4 GTF2IRD2 GTF2IRD2B GTPBP10 GTPBP8 GUCA2B H1-8 H2AC18 H2AC19 H2BW1 H3C14 H3C15 H3Y1 H4C11 H4C12 H4C15 H4C9 HAP1 HAPLN4 HARS2 HAS1 HAX1 HCK HDX HEATR1 HEATR6 HECA HELT HENMT1 HERC6 HIF1AN HIF3A HIPK4 HLA-DMA HLA-DOA HLF HMCN1 HMGN5 HNF1A HNF1B HORMAD2 HOXA2 HOXA3 HOXA7 HOXB1 HOXB13 HOXB4 HOXB7 HOXC5 HOXD12 HOXD9 HPD HRCT1 HRH1 HSD17B1 HSD17B2 HSFX1 HSFX2 HSPA4 HSPB7 HSPH1 HTR1E HTR2C HTR3A HTR5A HUS1B HYAL1 HYCC1 HYDIN ICAM2 ICAM4 IDH3B IFI27 IFI35 IFITM1 IFITM2 IFNL3 IFT52 IGFBP5 IGFN1 IGLON5 IGSF1 IGSF21 IGSF22 IKBKG IL12RB1 IL16 IL17B IL1RAP IL1RN IL27 IL2RB IL3 IL34 IL4I1 IMMP1L IMPA1 ING4 INHBE INO80B INSC INTS2 INTS8 IRF9 ISG15 ISLR ISY1-RAB43 ITGA1 ITGAE ITGAX ITGBL1 ITIH3 ITPK1 ITPRIP IWS1 IZUMO2 JAM2 JPH2 JPH3 KBTBD12 KCNC2 KCNE5 KCNF1 KCNH7 KCNIP1 KCNIP3 KCNJ4 KCNJ8 KCNMA1 KCNMB1 KCNN2 KCNN3 KHDC1 KIAA0513 KIAA1671 KIF18A KIF6 KISS1 KLHDC7A KLHL33 KLHL35 KLK1 KLK14 KLK3 KLK4 KLK5 KLK7 KLKB1 KNCN KNL1 KRABD4 KRT14 KRT3 KRT31 KRT33A KRT33B KRT34 KRT4 KRT9 KRTAP10-11 KRTAP10-7 KRTAP3-1 KRTAP4-1 KRTAP4-16 KRTAP4-9 KRTAP5-10 KRTAP5-3 KRTAP5-4 KRTAP9-2 KRTDAP KYAT1 L1CAM L3MBTL3 LAG3 LAMB3 LANCL2 LAPTM5 LCE1A LCE3B LCN2 LCTL LDAH LDB2 LEFTY1 LEFTY2 LENEP LEO1 LGALS7 LGALS7B LGR5 LHX6 LIAS LIF LILRA2 LILRA4 LILRB3 LIMS2 LIMS4 LIN28A LIN37 LINGO1 LIPJ LMTK2 LOC100533997 LOC122455340 LOC122455342 LOC728743 LOXHD1 LPAR4 LPIN1 LRIF1 LRR1 LRRC15 LRRC25 LRRC3B LRRC49 LRRC4B LRRC52 LRRN4CL LRRTM1 LRTM2 LSAMP LSM6 LSMEM2 LTA LTA4H LTB LTBP1 LTBP4 LTF LTK LTV1 LVRN LY6G5B LYRM1 LZTFL1 MACF1 MAGEA1 MAGEA10 MAGEA12 MAGEA2 MAGEA2B MAGEA9 MAGEA9B MAGEB2 MAGEC1 MAGED2 MAGEH1 MAMDC2 MANEAL MAP1A MAP2K5 MAP9 MAPK10 MARK3 MARK4 MARS1 MASP1 MATK MB MBNL2 MBP MBTPS2 MCCD1 MCM8 MCMDC2 MCTS1 MDH1 MDP1 MECOM MED17 MED24 MED25 MED28 MED30 MED4 MEF2D MEFV MEIKIN MEIOSIN MEPE MEST METTL15 METTL17 MFAP4 MGAT5B MICA MICAL2 MICB MID1IP1 MID2 MLF1 MLKL MLXIPL MOB3B MOG MORC1 MORN2 MORN3 MOS MOV10 MOV10L1 MPG MPL MPV17L MRE11 MRFAP1L1 MRGPRG MRGPRX3 MRPL1 MRPL16 MRPL50 MRPL58 MRPS15 MRPS18B MRPS21 MRPS25 MRRF MRS2 MSANTD1 MSH4 MSTO1 MT1E MT4 MTERF1 MTFMT MTIF2 MTMR8 MTREX MTRF1 MUC12 MUC3A MUC4 MUC5AC MUCL3 MVB12A MVP MX1 MX2 MXRA7 MYBPHL MYC MYCN MYEOV MYH3 MYH6 MYH7 MYL3 MYL4 MYL7 MYLK2 MYO15A MYO1G MYOM2 MYOM3 MYOZ3 NAALAD2 NAALADL1 NACA NANOS2 NAP1L3 NAP1L5 NARS1 NAT10 NAXD NBDY NBPF11 NCAM1 NCF1 NCR1 NCR2 NDC80 NDST1 NDUFA1 NDUFC2 NECAP2 NES NEU4 NEUROD1 NEUROD2 NFE2 NFIX NGEF NHLH1 NIBAN3 NINJ2 NIPAL2 NKAPD1 NKX2-2 NKX6-3 NLGN3 NLRP10 NMBR NME7 NMRK2 NMT1 NOL12 NOL6 NONO NOP58 NOS3 NOTCH4 NOX4 NPAS4 NPHS1 NPIPA2 NPIPA3 NPIPB12 NPLOC4 NPM3 NR1I3 NR2F1 NRL NSA2 NSRP1 NSUN3 NT5DC4 NTF3 NTNG1 NTRK2 NTRK3 NUDC NUDT12 NUDT15 NUDT17 NUDT19 NUF2 NUP58 NUP88 NUPR1 OCSTAMP OLFM3 OLFML3 OMP OPN1LW OPRM1 OPTC OR14A2 OR2L13 OR3A2 OR51D1 OR6B2 OR6B3 ORC5 OSGEP OSR1 OTOP3 OXER1 OXSM P2RX1 P3R3URF PABIR3 PABPC5 PADI1 PADI4 PADI6 PAH PAN2 PANX3 PARP12 PAX7 PAX8 PAX9 PBDC1 PCCB PCDH11Y PCDH12 PCDH18 PCDH8 PCDHGB4 PCDHGC3 PCDHGC5 PCOLCE PCP4 PCP4L1 PCSK1 PCSK2 PCSK9 PDE4B PDE4D PDE4DIP PDE6B PDGFRA PDGFRB PDPN PDZK1 PDZK1IP1 PDZRN4 PEBP4 PEX3 PFDN1 PFDN5 PFDN6 PGAM2 PGLYRP2 PGLYRP4 PHGR1 PHLDB1 PHYHD1 PIF1 PIGT PIH1D2 PIK3R4 PIK3R6 PIN4 PIPOX PIRT PITPNM2 PKD1L2 PKD2L1 PLA2G2D PLA2G2E PLA2G3 PLA2G5 PLD4 PLEKHA4 PLEKHA6 PLEKHB1 PLEKHG4 PLEKHM3 PLPP7 PLPPR1 PLVAP PMIS2 PMVK PNLDC1 PNOC POLR1F POLR2J2 POLR2M POLR3B POLR3C POM121C POM121L12 PON1 PON3 POTEF POTEH POTEJ POTEM POU2AF3 POU5F1B PPP1R10 PPP1R42 PPP2R2C PPP2R5C PPP3R2 PRAC1 PRAC2 PRAM1 PRCC PRDM1 PRDM11 PRDM6 PRDM9 PRELP PREPL PRIM1 PRKAR1A PRM2 PROC PRPF38B PRR20G PRR23E PRRX1 PRSS33 PRSS53 PRSS55 PRSS56 PRSS8 PRTN3 PSD4 PSENEN PSG1 PSG11 PSG4 PSG7 PSG8 PSG9 PSKH2 PSMB10 PSMB11 PSMD3 PSMD5 PTCH1 PTCHD3 PTGIR PTGS1 PTH1R PTX4 PYGM QARS1 QRFP QRSL1 R3HDML RAB17 RAB30 RAB38 RAB3GAP1 RAB6C RAB6D RABL2A RABL3 RAI2 RAPGEF5 RAPGEFL1 RARA RARS1 RASGRP4 RBBP5 RBBP9 RBFOX2 RBM18 RBM25 RBM28 RBM3 RBM34 RBM39 RBM41 RBM46 RBM6 RBMY1B RBMY1D RBMY1E RBMY1F RBMY1J RCVRN RDM1 REC114 REC8 RECQL5 REPIN1 RETN RFC3 RFX4 RFX5 RGS5 RGS7BP RHBDL2 RHCG RHOBTB2 RIGI RIMBP2 RIMBP3 RIMBP3C RINT1 RIOX1 RLBP1 RLIG1 RLN3 RNASE2 RNASEH2C RNASEL RNF111 RNF112 RNF113A RNF115 RNF169 RNF183 RNF185 RNF39 RNF40 RNF5 ROBO2 ROBO4 RORC RP1L1 RPAIN RPE65 RPF1 RPL23 RPL34 RPL37A RPL9 RPS12 RPS15A RPS29 RPS6KC1 RPSA2 RRP12 RSKR RSL1D1 RSPH4A RSPH9 RTBDN RTL1 RTL4 RTN2 RTN4IP1 RTRAF RTTN RUNX1T1 S100A14 S100A3 S100A5 S100B S1PR3 SACK1A SAGE1 SAMD13 SARS2 SATL1 SBSN SCARA5 SCARF1 SCART1 SCGB1C1 SCGB1D2 SCGN SCIN SCN4A SCN7A SCT SDAD1 SDHAF3 SDS SEBOX SEC14L1 SEC14L3 SELENBP1 SEMA4A SEMA5B SEMA6D SEPTIN1 SERBP1 SERPINA2 SERPINA5 SERPINB5 SERPINF1 SERPING1 SETD4 SETDB1 SF3B3 SFPQ SFT2D3 SFTPA1 SFTPA2 SFXN5 SGCA SGIP1 SGMS2 SH2B2 SH2D2A SH2D7 SH3BGRL SH3TC2 SHC4 SHF SHISAL1 SHLD1 SHLD3 SHOC1 SHOX SHOX2 SHROOM4 SIGLEC12 SIGLEC15 SIGLEC5 SIGLEC8 SIGLEC9 SIKE1 SIRT2 SIT1 SIX6 SKOR2 SLA SLC10A1 SLC11A1 SLC15A3 SLC16A11 SLC17A8 SLC18A1 SLC18B1 SLC1A3 SLC1A5 SLC22A23 SLC22A6 SLC22A7 SLC25A18 SLC25A32 SLC25A45 SLC25A48 SLC26A1 SLC26A2 SLC26A4 SLC27A5 SLC28A1 SLC2A12 SLC2A5 SLC2A9 SLC33A1 SLC35A2 SLC38A11 SLC38A4 SLC38A5 SLC38A9 SLC39A2 SLC41A3 SLC4A1 SLC52A3 SLC5A10 SLC5A5 SLC6A16 SLC8A2 SLFN11 SLITRK2 SLITRK3 SMIM33 SMIM40 SNAP23 SNAP25 SNCG SNRPC SNRPD1 SNRPF SNRPG SNTG1 SNURF SOCS2 SOFU1 SOX14 SOX15 SOX4 SP100 SP110 SP7 SP8 SPAAR SPACA4 SPACA5 SPAG17 SPATA12 SPATA13 SPATA18 SPATA6L SPATA9 SPATC1 SPDYC SPEF1 SPEF2 SPEGNB SPG11 SPHKAP SPOCK3 SPON1 SRA1 SRC SRPRB SRRM5 SSC4D SSPN SSR2 ST18 ST6GALNAC5 ST8SIA4 STAM STAP2 STAT5A STEAP4 STH STK11IP STMND1 STPG4 STRA6 STT3A STX1B STYK1 SULT1A1 SULT1A2 SULT1A3 SULT1A4 SULT1B1 SUPT16H SUPT20HL2 SYAP1 SYCE1 SYCN SYNE3 SYNPO2L SYSRN SYT1 SYT17 SYTL1 TACC1 TACR2 TAF1 TAF11L7 TAF11L8 TAF12 TAF1C TAGLN3 TAL1 TBATA TBC1D2 TBC1D28 TBC1D3B TBC1D3F TBC1D3G TBC1D3H TBC1D3I TBC1D3L TBC1D8B TBCK TBL1X TBX5 TCAF1 TCEAL5 TCEAL7 TCEAL8 TCEAL9 TCF23 TCL1B TCN2 TCP10L TCP11X1 TCP11X2 TDRD1 TDRD15 TEKTIP1 TENT2 TEX13D TEX19 TEX2 TEX29 TEX55 TFAP2E TFCP2 TFF1 TFF2 TFF3 TFR2 TGFB2 TGM1 TGM5 THBS2 THOC3 THRSP THSD7A TIAL1 TIGD4 TIMELESS TIMM10B TIMM23 TKTL2 TLCD3B TLDC2 TLL1 TLR9 TMC2 TMEM102 TMEM106A TMEM114 TMEM119 TMEM14A TMEM161B TMEM233 TMEM238L TMEM239 TMEM248 TMEM26 TMEM270 TMEM273 TMEM33 TMEM39A TMEM40 TMEM42 TMEM92 TMF1 TMOD4 TMPRSS12 TMPRSS13 TMPRSS3 TMPRSS5 TMSB15A TMSB15B TMT1B TNC TNF TNFRSF10C TNFRSF10D TNFRSF13B TNFRSF1A TNFSF10 TNRC18 TNRC6A TNS1 TNXB TOGARAM2 TOLLIP TOMM40L TOR1A TP53 TP53AIP1 TP53TG3 TP53TG3B TP53TG3C TP53TG3D TPBG TPD52L1 TPH1 TPRX2 TRAF1 TRAK1 TRAM1L1 TREH TREM2 TREML4 TRIB3 TRIM17 TRIM2 TRIM23 TRIM27 TRIM29 TRIM36 TRIM58 TRIM6 TRIM6-TRIM34 TRIM61 TRIP11 TRMT2B TRMT6 TRPA1 TRPC3 TRPC5 TRPM1 TRPV1 TSEN2 TSGA10IP TSLIG2 TSPAN1 TSPAN10 TSPAN12 TSPOAP1 TSPYL5 TSSK1B TTC33 TTLL2 TUBA1A TUBA3C TUBA4B TUBGCP3 TULP1 TVP23A TXNL4B TYROBP TYSND1 U2AF1L4 UBA1 UBASH3A UBE2L3 UBE2U UBE4A UBLCP1 UBN2 UBOX5 UBR2 UBXN4 UCMA UGT3A2 UNC45A UNC45B UPK1A UPK2 UPK3BL1 UPK3BL2 UPRT UQCC1 UQCC3 USP18 UTP14A UTP25 UTY VAMP8 VAV1 VCAN VCF2 VCP VDAC1 VGLL4 VHLL VIL1 VILL VIPR2 VKORC1 VMO1 VMP1 VPREB1 VPREB3 VPS45 VPS50 VSIG10L VSIG10L2 VSNL1 VSX1 VSX2 VTA1 VWA5A VWA5B1 WDR13 WDR19 WDR46 WDR5B WFDC1 WFIKKN2 WHR1 WNT5A WT1 WWOX XAGE3 XIAP XKRX XPNPEP2 XPOT XTBD1 YPEL4 ZBP1 ZBTB20 ZBTB33 ZBTB40 ZBTB8B ZC3H6 ZC3H7B ZC3HAV1 ZCCHC12 ZCCHC8 ZDHHC1 ZDHHC15 ZFAT ZFP57 ZFX ZFYVE16 ZFYVE26 ZGLP1 ZIC1 ZIM2 ZKSCAN4 ZMAT4 ZMYM3 ZMYND8 ZNF132 ZNF134 ZNF136 ZNF138 ZNF14 ZNF160 ZNF182 ZNF184 ZNF189 ZNF221 ZNF223 ZNF266 ZNF268 ZNF273 ZNF280C ZNF283 ZNF302 ZNF311 ZNF317 ZNF331 ZNF343 ZNF345 ZNF346 ZNF350 ZNF385A ZNF43 ZNF439 ZNF45 ZNF454 ZNF480 ZNF486 ZNF501 ZNF540 ZNF543 ZNF550 ZNF560 ZNF573 ZNF578 ZNF582 ZNF587 ZNF613 ZNF619 ZNF620 ZNF630 ZNF648 ZNF649 ZNF665 ZNF671 ZNF677 ZNF681 ZNF69 ZNF711 ZNF723 ZNF724 ZNF728 ZNF729 ZNF730 ZNF737 ZNF738 ZNF750 ZNF763 ZNF790 ZNF804A ZNF81 ZNF830 ZNF836 ZNF875 ZNF883 ZNF98 ZNF99 ZNG1B ZNG1E ZNG1F ZP1 ZSCAN16 ZSCAN22 ZSWIM1 ZSWIM3 ZWINT

Column: 41598_2025_7579_MOESM5_ESM.xlsx-Bone-DDX11L1
Genes (1868): A1BG AARD ABCA1 ABCC12 ABCC9 ABCF1 ABHD10 ABT1 ACAD10 ACAP1 ACKR3 ACKR5 ACOT7 ACOT8 ACOX2 ACTL8 ACTL9 ACY3 ADAMTS13 ADAMTS6 ADCK1 ADGRE2 ADGRG4 ADIG ADO ADORA1 ADPRHL1 ADRA1A AFG2B AGAP2 AGAP6 AGAP9 AGBL1 AGT AGXT AHCY AIM2 AIPL1 AKAP12 AKT2 ALDH3A1 ALG10 ALG10B ALG8 ALKBH2 ALKBH3 ALLC ALOX15B ALOX5AP ALPG ALPK2 ALX1 ALX4 AMBP AMT ANAPC10 ANAPC15 ANGPTL8 ANK2 ANKRD42 ANKRD49 ANO4 ANPEP ANTXR1 ANXA6 ANXA9 AOC3 AOX1 AP3B1 APBB1IP APEX2 APOA1 APOB APOBEC3B APOBEC3C APOC1 APOC3 APOL6 AQP1 AQP6 AQP7 ARAP1 ARCN1 AREL1 ARFIP1 ARFIP2 ARGLU1 ARHGAP22 ARHGAP24 ARHGAP27 ARHGAP31 ARHGEF10L ARHGEF25 ARL11 ARL5C ARMC12 ARMC3 ARMC9 ARMCX2 ARMCX3 ARMCX5-GPRASP2 ARMCX6 ARPP21 ARSG ARSJ ART3 ARX ASB12 ASB2 ASB3 ASCC3 ASCL5 ASGR2 ASIC2 ASMT ASTN1 ASZ1 ATF6 ATG2A ATG4C ATOH1 ATP2A1 ATP2B4 ATP5F1B ATP6V1B1 AURKC AVPR2 AXDND1 B3GALT5 B4GALNT2 BANP BARHL1 BBS2 BCKDHA BCL6 BECN1 BEND4 BEST1 BEX5 BHLHE22 BIRC3 BLOC1S4 BLZF1 BMERB1 BOD1L2 BPI BPIFB1 BPIFB3 BRD4 BRINP2 BRSK1 BRWD3 BSND BST2 BTF3 C10orf105 C10orf88 C10orf95 C11orf87 C12orf57 C13orf46 C16orf46 C17orf75 C18orf63 C1QA C1QL2 C1QL3 C1QTNF4 C1R C1RL C1S C1orf87 C20orf141 C21orf58 C22orf15 C3 C4B C5AR2 C5orf34 C5orf58 C6orf118 CA3 CA9 CABP5 CACNA1S CACNA2D4 CACNG2 CACNG8 CALCA CALCB CALHM1 CALML4 CALML5 CAMKK2 CAMKMT CAPN12 CAPN9 CAPS2 CARHSP1 CARS1 CARTPT CASKIN2 CASP8 CATIP CAV1 CBS CBX5 CCDC126 CCDC152 CCDC167 CCDC174 CCDC181 CCDC184 CCDC188 CCDC194 CCDC197 CCDC200 CCDC30 CCDC69 CCDC81 CCER1 CCK CCKBR CCL21 CCL26 CCL28 CCL3 CCN5 CCNB1 CCNB3 CCR7 CCSER2 CCT8 CD300A CD300H CD33 CD34 CD4 CD5 CD6 CD68 CD70 CD74 CD79B CD81 CDC14C CDC42EP5 CDH16 CDH18 CDH23 CDH6 CDHR2 CDKAL1 CDKN1A CDO1 CDX2 CEACAM1 CEACAM4 CEL CELF3 CENPE CENPL CENPVL3 CEP70 CETN1 CFAP157 CFAP206 CFAP300 CFAP57 CFAP69 CFAP70 CFB CFLAR CFP CFTR CGB3 CGB5 CGB8 CH25H CHAC2 CHCHD1 CHCHD5 CHEK1 CHI3L1 CHIC1 CHM CHN2 CHRNB1 CHST8 CIITA CILK1 CIMIP2B CKLF CKLF-CMTM1 CKMT2 CLCNKA CLDN12 CLEC14A CLEC17A CLEC19A CLEC20A CLP1 CLVS1 CLXN CMTM5 CMYA5 CNDP1 CNN1 CNPY1 CNRIP1 CNTN2 CNTNAP5 CNTRL COG3 COG4 COG7 COL11A1 COL13A1 COL1A2 COL21A1 COL22A1 COL25A1 COL26A1 COL6A3 COLGALT2 COPS7A COPS8 COQ5 COX14 COX17 COX7A2 COX7A2L COXFA4L2 CPED1 CPNE6 CRCP CREB3L2 CRHR2 CROCC CRY2 CRYBB1 CSAG1 CSDC2 CSE1L CSF1 CSF2 CSF2RA CSF2RB CSF3 CSF3R CST5 CST9 CSTF2 CSTF3 CT45A1 CT45A3 CT45A5 CT45A8 CT45A9 CT55 CTAGE15 CTAGE6 CTAGE9 CTRC CTSW CUL5 CWC25 CWF19L1 CXCR3 CXXC4 CYB561 CYP11A1 CYP11B1 CYP21A2 CYP27C1 CYP2D6 CYP4F11 CYP7B1 CYTL1 DAB2IP DACH1 DACT3 DAD1 DAO DARS2 DBN1 DBX1 DCAF13 DCAF8 DCAKD DCC DCHS1 DCLRE1C DCST1 DCST2 DDC DDI1 DDO DDX60L DEPDC1B DEPP1 DGKZ DGLUCY DHFR2 DHPS DHRS3 DHX15 DHX38 DIAPH2 DIAPH3 DIRAS2 DLC1 DLD DMAC2 DMD DMRT2 DMRT3 DMRTA1 DNAAF6 DNAH17 DNAH9 DNAJA4 DNAJB4 DNAJB8 DNAJC14 DNAJC2 DNASE2 DNHD1 DNTTIP2 DOK4 DPAGT1 DPM1 DPM3 DPPA5 DPY30 DRC11 DRC7 DRGX DSE DTNA DTX3 DTX4 DUSP11 DUSP12 DUSP29 DYNC2H1 DYNLRB2 DYNLT5 EAF1 EBNA1BP2 ECHDC1 ECM1 ECSCR EDN3 EDNRB EEF1AKMT2 EEF1AKMT4 EFCAB12 EFHC2 EFHD1 EFNB1 EHD3 EID1 EID2 EIF2B1 EIF2S3B EIF4EBP3 ELAC2 ELF3 ELF5 EMC3 EMSY EN1 ENDOG ENO4 ENTREP1 ENY2 EPHA1 EPHA10 EPHA3 ERAL1 ERBB2 ERCC6L ERCC6L2 ERICH4 ERICH6B ERLEC1 ERLN ESCO1 ETAA1 ETNPPL ETV2 ETV3L EVX1 EXO1 EXOSC5 EXTL1 EYA3 F13A1 F2 FAM110D FAM111B FAM120C FAM13A FAM149A FAM237A FAM25A FAM32A FAM3D FAM9B FANCD2 FCER1G FCF1 FCGBP FCGRT FDPS FERMT3 FFAR4 FGD3 FGF10 FGF17 FGFBP2 FGFR4 FHL1 FIRRM FKBP6 FLI1 FLT3LG FOXC2 FOXL1 FOXN1 FOXS1 FREM2 FSAF1 FSTL5 FUBP1 FUCA2 FUT2 FYB2 FYTTD1 GAB4 GABBR1 GABPB2 GABRA2 GABRA5 GADL1 GAGE12C GAGE12D GAGE12F GAGE12H GAGE12I GAGE13 GAL3ST1 GAL3ST4 GALK2 GALR3 GANC GAP43 GAPDHS GAS2L2 GAS2L3 GAS7 GASK1A GAST GATA1 GATA4 GATB GBP2 GCNT2 GCNT7 GDAP1L1 GDF2 GDF5 GDPD2 GEMIN7 GET1 GFM2 GFRA4 GGT6 GGTLC2 GH1 GHRHR GIMAP8 GJB4 GJC3 GJD3 GLA GLI1 GLIPR1L2 GLIS2 GLRA3 GLUD2 GLYATL1 GMCL2 GMFG GMPR2 GNA15 GNAT1 GNG11 GNG14 GNG8 GORAB GOT1 GP5 GP6 GPATCH11 GPATCH2L GPC6 GPHA2 GPN2 GPR150 GPR158 GPR17 GPR35 GPR37L1 GPR42 GPR50 GPR62 GPR68 GPRIN2 GPSM3 GRAPL GRB10 GRB7 GRIA4 GRID2 GRIK1 GRIN3A GRIP2 GRM4 GRP GSG1L2 GSPT2 GSTA4 GSTT4 GTF2E1 GTF2H2 GTF2H2C GTF2H3 GTF2H4 GTF2IRD2 GTF2IRD2B GUCA2B H1-4 H1-8 H2AC18 H2AC20 H2AC21 H2BC18 H2BC21 H2BC5 H2BW1 H3-3B H3C14 H3C15 H4C11 H4C12 H4C14 H4C15 H4C9 HAND2 HAP1 HAPLN4 HARS1 HARS2 HAS1 HAUS6 HAX1 HCK HDGFL1 HEATR1 HEATR5B HEATR6 HECA HELT HENMT1 HERC6 HFE HIF1AN HIF3A HINT3 HIPK4 HIVEP3 HLA-DMA HLA-DOA HLF HM13 HMCN1 HMGN5 HNF1A HORMAD2 HOXA3 HOXA7 HOXB1 HOXB13 HOXB4 HOXB7 HOXC5 HOXD12 HOXD9 HPD HPGD HRCT1 HRH1 HSD17B1 HSFX1 HSFX2 HSPA4 HSPB7 HSPH1 HTR1E HTR2C HTR3A HTR5A HUS1B HYAL1 HYCC1 HYDIN ICAM2 ICAM4 IDH3B IFI16 IFI27 IFI35 IFITM2 IFNAR1 IFNL3 IFT52 IGFBP1 IGFN1 IGSF1 IGSF21 IKBKG IL17B IL18 IL27 IL2RB IL3 IL34 IL36R IL4I1 IMMP1L IMPA1 ING4 INO80B INTS2 INTS8 IRF5 IRF9 ISG15 ISLR ISY1-RAB43 ITGA1 ITGAM ITGAX ITGBL1 ITM2A ITPK1 IZUMO1 JAM2 JPH2 KBTBD12 KBTBD6 KCNA1 KCNE5 KCNF1 KCNIP3 KCNJ4 KCNJ8 KCNMA1 KCNMB1 KCNN2 KDM5C KHDC1 KIAA0513 KIAA1671 KIF18A KIF6 KIFBP KIFC3 KISS1 KLF17 KLHDC7A KLHL1 KLHL33 KLHL35 KLK1 KLK14 KLK3 KLK4 KLK7 KNCN KNSTRN KRABD4 KRT14 KRT3 KRT31 KRT33A KRT78 KRT9 KRTAP10-11 KRTAP10-7 KRTAP2-1 KRTAP5-10 KRTAP5-3 KRTAP5-4 KYAT1 L3MBTL3 LAG3 LAIR1 LAMA4 LAMB3 LANCL2 LAPTM5 LCE1A LCN2 LCTL LDAH LDB2 LDHC LDLRAD4 LEFTY1 LEFTY2 LENEP LEO1 LGALS2 LGALS7 LGALS7B LGALS9C LGR5 LIAS LIF LILRA1 LILRA2 LILRB3 LILRB5 LIMS2 LIMS4 LIN28A LINGO1 LIPJ LOC100533997 LOC122455340 LOC122455342 LOXHD1 LRG1 LRGUK LRIF1 LRPPRC LRR1 LRRC15 LRRC18 LRRC25 LRRC3B LRRC49 LRRC4B LRRIQ1 LRRN4 LRRN4CL LRRTM1 LRTM2 LSG1 LTA LTA4H LTB LTBP1 LTF LTK LTV1 LVRN LY6G5B LYRM1 LZTFL1 MAGEA1 MAGEA12 MAGEA2 MAGEA2B MAGEA9 MAGEA9B MAGEB17 MAGEB2 MAGEC1 MAGEH1 MAGEL2 MAGOHB MAGT1 MAMDC2 MANEAL MAP1A MAP2K5 MAP9 MAPK10 MARK3 MARK4 MARS1 MATK MBNL2 MCCC2 MCCD1 MCM8 MCMDC2 MCTS1 MDH1 MDN1 MDP1 MED18 MED25 MED28 MED30 MED4 MEF2D MEIKIN MEPE METTL14 METTL15 METTL17 METTL18 METTL6 MFAP4 MGA MGAT5B MGST2 MICA MICAL2 MICB MICU3 MID1IP1 MID2 MKRN3 MLH1 MLKL MLXIPL MMACHC MMS22L MNS1 MOB3B MORC1 MORN2 MOS MOV10 MOV10L1 MPG MPL MPZL2 MRE11 MRFAP1 MRFAP1L1 MRGPRG MRO MRPL1 MRPL13 MRPL16 MRPL3 MRPL50 MRPL53 MRPL58 MRPS10 MRPS15 MRPS21 MRPS25 MRRF MRS2 MSANTD1 MSH4 MSTO1 MT1E MT4 MTBP MTERF1 MTFMT MTIF2 MTMR8 MTREX MTTP MUC3A MUC4 MUC5AC MUCL3 MVB12A MVP MX1 MX2 MXRA7 MYBPHL MYC MYCN MYEOV MYH6 MYH7 MYL3 MYO15A MYO18B MYO1F MYOZ3 NAALAD2 NACA NARS1 NAT10 NBPF11 NCAM1 NCF1 NCR2 NDC80 NDST1 NDUFA1 NDUFAF1 NDUFC2 NECAP1 NEDD8-MDP1 NEMF NES NEUROD1 NEUROD2 NEXMIF NFIX NFKBIZ NIBAN3 NIF3L1 NINJ2 NIPAL2 NKAPD1 NKG7 NKX2-2 NKX6-3 NLRP3 NMBR NME7 NMT1 NODAL NOL12 NOL6 NOL7 NONO NOP53 NOS3 NOTCH4 NOX4 NPAS4 NPFFR2 NPHS1 NPIPA2 NPIPA3 NPLOC4 NPM3 NR0B2 NR2C2AP NRL NRXN3 NSA2 NSRP1 NSUN3 NT5DC4 NTF3 NTMT2 NTNG1 NTRK2 NTRK3 NUDC NUDT12 NUDT15 NUDT17 NUDT19 NUF2 NUP107 NUP58 NUP62CL NUP88 NUPR1 OCSTAMP OLFM3 OLFML3 OMP OPA3 OPN1LW OR3A2 OR51D1 OR6B2 OR6B3 ORC5 OSGEP OSR1 OTOP3 OXA1L OXSM P2RX1 P3R3URF PADI4 PADI6 PAFAH2 PAH PAN2 PANX3 PARP12 PASD1 PAX7 PAX9 PBDC1 PBLD PCCB PCDH11Y PCDHGB5 PCDHGC3 PCOLCE PCP4L1 PCSK1 PCSK2 PCYT1B PDE4B PDE4D PDE6B PDGFRA PDGFRB PDPN PDZK1IP1 PDZRN4 PEBP4 PEX3 PFDN1 PFDN5 PFDN6 PGAM2 PGLYRP2 PHLDB1 PHYHD1 PHYHIP PIF1 PIGT PIH1D2 PIK3R4 PIN4 PIR PITPNM2 PKD1L2 PKD2L1 PLA2G2E PLA2G3 PLCD4 PLD4 PLEKHA4 PLEKHA6 PLEKHB1 PLEKHG4 PLEKHM3 PLGRKT PLK4 PLPP7 PLPPR1 PLVAP PMIS2 PMVK PNLDC1 PNMA8A PNOC POLR1F POLR2J2 POLR2M POLR3B POLR3C POLR3G POM121 POM121C POM121L12 PON1 PON3 POP5 POTEF POTEJ POU2AF3 POU5F1B PPIH PPIL3 PPP1R15B PPP1R1C PPP1R42 PPP1R8 PPT1 PRAM1 PRCC PRDM1 PRDM11 PRDM6 PRDM9 PREPL PRIM1 PRIM2 PRKAR1A PRM2 PRND PROZ PRP4K PRPF38B PRPSAP1 PRR20A PRR20B PRR20C PRR20E PRR20G PRR23E PRRX1 PRSS33 PRSS38 PRSS55 PRSS56 PRSS8 PRTN3 PSD4 PSENEN PSG1 PSG11 PSG2 PSG4 PSG6 PSG7 PSG8 PSG9 PSKH2 PSMD3 PSMD5 PSMD6 PSORS1C1 PSPC1 PTCH1 PTCHD3 PTGDR PTGFR PTGIR PTGS1 PTN PTRH2 PTX3 PUM3 PYGM QARS1 QRFP QRSL1 R3HDML RAB18 RAB29 RAB38 RAB3GAP1 RAB40AL RAB41 RAB6C RAB6D RABL2A RABL3 RAI2 RALGAPA1 RAPGEFL1 RARA RARS1 RASGRP4 RBBP5 RBBP9 RBFOX2 RBM18 RBM25 RBM3 RBM34 RBM39 RBM41 RBM45 RBM46 RBM6 RBMY1B RBMY1D RBMY1E RBMY1F RBMY1J RC3H2 RCVRN RDM1 REC114 REC8 REPIN1 RERG RETN RFC3 RFX4 RFX5 RGS5 RGS7BP RHBDL2 RHCG RHOJ RIGI RIMBP2 RIMBP3 RIMBP3C RINT1 RIOK2 RIPK3 RLBP1 RLIG1 RLN3 RNASEL RNF111 RNF112 RNF113A RNF115 RNF169 RNF183 RNF185 RNF212B RNF39 RNF40 RNF43 RNF5 RNF7 ROBO2 ROBO4 RORC RPA2 RPAIN RPF1 RPL10L RPL11 RPL21 RPL23 RPL24 RPL34 RPL37 RPL37A RPL9 RPS12 RPS15A RPS3 RPS6 RPS6KC1 RPS9 RPSA2 RRP12 RSPH9 RTBDN RTL1 RTN2 RTN4IP1 RTRAF RTTN RUNX1T1 RUVBL1 RXFP3 RXFP4 S100A14 S100A3 S100A9 S100B S1PR3 SACK1A SAE1 SAMD13 SARS2 SATL1 SAXO1 SAYSD1 SBSN SCARA5 SCARF1 SCART1 SCGN SCIMP SCIN SCN4A SCN7A SCT SDAD1 SDHAF3 SEBOX SEC14L1 SEC14L3 SELPLG SEMA4A SEMA5B SEPTIN1 SERBP1 SERPINA1 SERPINA2 SERPINA5 SERPINA6 SERPINB5 SERPINF1 SETD4 SETDB1 SF3B3 SFPQ SFT2D3 SGCA SGIP1 SGK2 SGMS2 SH2B2 SH2D7 SH3BGR SH3BGRL SH3TC2 SHC3 SHF SHISAL1 SHLD3 SHOX SHOX2 SHROOM4 SIGLEC12 SIGLEC15 SIGLEC5 SIGLEC8 SIGLEC9 SIRT2 SIRT4 SIX6 SLC15A3 SLC16A11 SLC17A8 SLC18B1 SLC1A5 SLC22A23 SLC22A8 SLC25A31 SLC25A32 SLC25A44 SLC25A45 SLC25A53 SLC26A1 SLC26A2 SLC26A4 SLC27A5 SLC2A12 SLC2A5 SLC2A9 SLC33A1 SLC35A2 SLC38A11 SLC38A4 SLC38A5 SLC38A9 SLC39A12 SLC39A2 SLC41A3 SLC4A1 SLC50A1 SLC52A3 SLC5A5 SLC6A16 SLC6A7 SLC7A9 SLC8A2 SLFN11 SLFN12 SMIM33 SMPDL3B SNAP23 SNAP25 SNCG SNRPD1 SNRPF SNURF SOCS2 SOFU1 SOX15 SOX4 SP100 SP110 SP7 SP8 SPAAR SPACA4 SPACA5 SPAG17 SPANXB1 SPATA12 SPATA13 SPATA18 SPATA6L SPATA9 SPATC1 SPATC1L SPCS2 SPEF1 SPEF2 SPEGNB SPG11 SPIN2B SPMIP8 SPN SPOCK2 SPOCK3 SPON1 SPRYD4 SRA1 SRC SRPRB SRRM5 SRSF8 SSPN SSR2 STAM2 STAP2 STARD10 STARD13 STAT5A STEAP1 STEAP4 STH STIL STING1 STK11IP STMND1 STRA6 STT3A STX1B STYK1 SULT1B1 SUPT16H SYAP1 SYCE1 SYCN SYSRN SYT1 SYT17 SYTL1 TACC1 TACR2 TACR3 TAF1 TAF11L3 TAF11L6 TAF12 TAF1A TAF1C TAF2 TAF7 TAL1 TARS2 TBC1D28 TBC1D3B TBC1D3F TBC1D3G TBC1D3H TBC1D3I TBC1D3L TBC1D8B TBCK TBL1X TBX15 TBX5 TCAF1 TCEAL5 TCEAL7 TCEAL8 TCEAL9 TCF23 TCL1B TCN2 TCP11X1 TCP11X2 TDRD1 TDRD15 TEKTIP1 TENT2 TERB1 TEX12 TEX13D TEX19 TEX26 TEX29 TEX48 TFAP2E TFCP2 TFF2 TFF3 TFR2 TGM1 THBS2 THOC3 THSD7A TIAL1 TIGD4 TIMM10B TIMM22 TIMM23 TIPE2 TK2 TKTL1 TLCD3B TLDC2 TLL1 TLR9 TMC2 TMEM106A TMEM114 TMEM119 TMEM126A TMEM14A TMEM161B TMEM167A TMEM196 TMEM209 TMEM233 TMEM238L TMEM239 TMEM26 TMEM33 TMEM39A TMEM40 TMEM42 TMEM70 TMEM89 TMEM92 TMF1 TMPRSS11D TMPRSS12 TMPRSS13 TMPRSS5 TMSB15A TMSB15B TMT1B TNC TNF TNFRSF10D TNFRSF13B TNFRSF1A TNFSF10 TNNT2 TNRC18 TNRC6A TNS1 TNXB TOGARAM2 TOLLIP TOMM40L TOR1A TP53AIP1 TP53TG3 TP53TG3C TP53TG3D TPD52L1 TPH1 TPH2 TPX2 TRAIP TREH TREM2 TREML4 TRIB3 TRIM17 TRIM2 TRIM23 TRIM27 TRIM29 TRIM36 TRIM58 TRIM6-TRIM34 TRIM61 TRIP11 TRMT10A TRMT2B TRMT6 TRPA1 TRPC3 TRPC5 TRPM1 TRPM7 TRPV1 TSLIG2 TSNAX TSPAN10 TSPAN12 TSPAN19 TSPO2 TSPOAP1 TSPYL5 TSSK1B TTC33 TTC5 TTC8 TUBA3C TUBA4B TUBGCP3 TUFT1 TULP1 TUSC2 TVP23A TXLNB TXNL4B TYROBP TYSND1 U2AF1L4 UBA1 UBE2L3 UBE2U UBE4A UBLCP1 UBN2 UBOX5 UBR1 UBR2 UBXN4 UBXN8 UCMA UFM1 UGT3A2 UGT8 UNC45A UNC45B UNC5CL UPK1A UPK2 UPK3BL1 UPRT UQCC1 USE1 USP18 USP51 UTP11 UTP14A UTP25 UTY VAV1 VCAN VCF2 VDAC1 VGLL4 VHL VIL1 VILL VIPR2 VKORC1 VMP1 VPREB1 VPS45 VPS50 VSNL1 VSX1 VSX2 VTA1 VWA5B1 WAS WDPCP WDR13 WDR19 WDR46 WDR5 WDR74 WFDC1 WHR1 WNT2B WNT5A WWOX XAGE1A XAGE1B XAGE3 XIAP XKR6 XKRX XPNPEP2 XPOT XRCC4 XRCC5 XRRA1 XTBD1 YEATS4 YPEL4 ZBED3 ZBTB20 ZBTB33 ZBTB40 ZBTB8B ZC3H13 ZC3H6 ZC3H7B ZC3HAV1 ZCCHC12 ZCCHC8 ZDBF2 ZDHHC1 ZDHHC15 ZDHHC19 ZFAT ZFP57 ZFYVE16 ZFYVE26 ZGLP1 ZIC1 ZIM2 ZKSCAN4 ZMYM3 ZMYND8 ZNF132 ZNF134 ZNF136 ZNF138 ZNF14 ZNF182 ZNF184 ZNF189 ZNF221 ZNF223 ZNF230 ZNF253 ZNF266 ZNF268 ZNF273 ZNF280B ZNF280C ZNF283 ZNF311 ZNF317 ZNF331 ZNF343 ZNF345 ZNF385D ZNF417 ZNF43 ZNF439 ZNF45 ZNF454 ZNF480 ZNF486 ZNF501 ZNF530 ZNF540 ZNF543 ZNF550 ZNF560 ZNF573 ZNF578 ZNF582 ZNF587 ZNF613 ZNF620 ZNF630 ZNF649 ZNF665 ZNF668 ZNF671 ZNF677 ZNF681 ZNF711 ZNF724 ZNF726 ZNF729 ZNF730 ZNF737 ZNF738 ZNF75D ZNF763 ZNF790 ZNF804A ZNF81 ZNF836 ZNF875 ZNF880 ZNF90 ZNF91 ZNF92 ZNF98 ZNF99 ZNG1B ZNG1E ZNG1F ZP1 ZRANB2 ZSCAN12 ZSCAN16 ZSCAN22 ZSCAN23 ZSWIM3 ZWINT
